Paper: PMC9805357
Source: Rummagene, which extracts columns of genes from supplementary tables. Genes are given as human symbols even where the study used another organism, and not in the table's order.

Column: v1.xml-Table_1-Gene
Genes (9): MMP3, ACAN, SOX9, MMP13, COL2A1, SIRT1, ADAMTS5, GAPDH, MMP9
